Paper: PMC6691707
Source: Rummagene, which extracts columns of genes from supplementary tables. Genes are given as human symbols even where the study used another organism, and not in the table's order.

Column: jcav10p4165.nxml--Gene_Symbol
Caption: conditions mentioned above (Section 2.2.6), 32 differentially expressed proteins (DEPs) were identified, of which **1**  Information of differentially expressed proteins identified by LC-MS/MSGSNTHBS1SERPINA4C7HRGLRG1MBL2CLEC3BPLTPCPB2GPX3F13BSHBGC1QCCRPSAA2PZPKRT5PON3F5HPATRNCD5LCD59TGFBIACTBLBPIL1RAPIGLL1SEPP1HIST1H4AGUCY1B3
Genes (32): ACTB, ATRN, C1QC, C7, CD59, CD5L, CLEC3B, CPB2, CRP, F13B, F5, GPX3, GSN, GUCY1B1, H4C1, HP, HRG, IGLL1, IL1RAP, KRT5, LBP, LRG1, MBL2, PLTP, PON3, PZP, SAA2, SELENOP, SERPINA4, SHBG, TGFBI, THBS1
